Gene lists read by software from the paper's tables and supplementary files (Rummagene). Names were converted to human gene symbols, whatever the organism studied; row order is not kept.

Genes (44): SFXN4, RFX7, FAM193B, CPT1C, SP140L, TSPYL2, DDX42, CC2D1B, CAD, AR, SLC30A1, DIS3L, PIP5K1A, TMED8, TDRD12, PMPCA, ZBTB49, BTBD6, DGKE, CABYR, CTSO, GNB5, TNIK, CCDC85C, FLVCR1, ADAMTSL5, OLFML2B, TFCP2, FGF13, XPO4, ZNF557, SYT17, GSDMC, LRRC28, SLC9A8, GNG10, FBXO25, KICS2, PLEKHA1, SLC25A29, HDIP1, MCM7, IPMK, PRPF18
Column: 41392_2023_1511_MOESM2_ESM.xlsx-E6b_Regulatory_unit_top_genes-Unnamed_1387
Caption: to various clusters using well-established sets of marker genes (Fig. 3c and Supplementary Data **1**)  Supplementary Data 1

Genes (47): CCNB1, PEX13, DNAJC12, MED29, STAB1, ACY3, AADAC, CFAP161, CLPB, ZNF165, USP19, CCNB2, HSPA1L, ADH6, CD1E, IRX2, ZNF737, BANK1, GALNT18, HP, C10orf143, RBMXL1, FASTKD2, PRKD3, ANKRD46, VPS37D, PHYHIP, MISO1, BLM, SHISAL2A, RGMA, P4HA3, RTL5, EED, MAPDA, CHAD, NPAS1, KISS1, WDR12, TSLIG2, DMAP1, PSMC6, RERGL, IL1R2, DPH5, CNTN5, TIMP1
Column: 41392_2023_1511_MOESM2_ESM.xlsx-E6b_Regulatory_unit_top_genes-Unnamed_1388
Caption: to various clusters using well-established sets of marker genes (Fig. 3c and Supplementary Data **1**)  Supplementary Data 1

Genes (38): ZNF347, ESYT1, ADA, EXOSC10, TIMMDC1, TSTD2, ZNF124, SLC24A5, PIGU, GALNT6, PABIR1, ELMOD2, PTTG2, MMP13, SLC43A3, MAT1A, GRK3, AKT3, TRUB1, ARHGEF11, HYPK, BACH1, MOSPD1, NPIPA1, DDTL, POMC, FRMD3, NPPC, TDRD9, TBCK, TMEM128, CHRNB1, PCDH20, CCDC144A, UBE2W, C3orf70, PTX3, ZNF165
Column: 41392_2023_1511_MOESM2_ESM.xlsx-E6b_Regulatory_unit_top_genes-Unnamed_1389
Caption: to various clusters using well-established sets of marker genes (Fig. 3c and Supplementary Data **1**)  Supplementary Data 1

Genes (36): ANXA8L1, RGL4, LPAR5, BTNL3, ADGB, ACSBG1, PIGW, FARS2, PDCD1, ARX, IL23R, RP1, SLC17A3, GPR171, UBASH3A, CST6, TF, MKRN2, LMO3, KLRC2, NKX3-1, SEC24B, ST3GAL6, NFXL1, EOGT, AKAP6, KLF17, SFXN3, ARHGEF2, GET1, HES1, TRAF3IP3, ZNF267, FAM184A, RAB3GAP1, ABCA6
Column: 41392_2023_1511_MOESM2_ESM.xlsx-E6b_Regulatory_unit_top_genes-Unnamed_1390
Caption: to various clusters using well-established sets of marker genes (Fig. 3c and Supplementary Data **1**)  Supplementary Data 1

Genes (35): PRELP, MTREX, CEACAM19, FLCN, GIGYF1, DVL2, ZNF615, PUS10, CCDC71L, KCNK13, CD84, HMMR, CEACAM21, ANLN, ZGLP1, OPRL1, TAF6, EVA1B, PPRC1, KLHL17, SFTA2, RIN3, OAF, ACTR3B, GALNT10, MYO7B, UBA5, PHYH, MYOC, SIGLEC10, TRMT2A, PRB4, EAF2, IFITM1, MFNG
Column: 41392_2023_1511_MOESM2_ESM.xlsx-E6b_Regulatory_unit_top_genes-Unnamed_1391
Caption: to various clusters using well-established sets of marker genes (Fig. 3c and Supplementary Data **1**)  Supplementary Data 1

Genes (32): WIPF3, ZNF584, OR1M1, EDN3, COQ10A, SETDB1, ZNFX1, MCCC2, IRF9, RCAN1, MVB12B, MTHFSD, RNF215, TPD52L2, PRB4, DNAJC16, ANXA1, RAG1, ZCCHC24, LEMD2, ZDHHC11, TRIM55, FAM220A, SLC38A9, UPB1, MXI1, ZCCHC3, TEX261, LDHAL6A, GPAM, CRISPLD1, FAM76B
Column: 41392_2023_1511_MOESM2_ESM.xlsx-E6b_Regulatory_unit_top_genes-Unnamed_1392
Caption: to various clusters using well-established sets of marker genes (Fig. 3c and Supplementary Data **1**)  Supplementary Data 1

Genes (35): ABCA10, PDGFRB, GSTM5, GUCY1A1, FIGN, FAT4, DLC1, EBF1, MRC2, SUSD5, RTL5, PTP4A3, FYN, DMBX1, RBPMS2, CDH11, ALKBH4, COL3A1, ADGRB3, DLX1, SLC43A1, ASIC4, BSN, MAB21L1, MRGPRF, HTRA2, ZNF71, RFXAP, RASL11A, RCAN2, SEMA6D, HEPH, GFRA1, COL14A1, RGS5
Column: 41392_2023_1511_MOESM2_ESM.xlsx-E6b_Regulatory_unit_top_genes-Unnamed_1393
Caption: to various clusters using well-established sets of marker genes (Fig. 3c and Supplementary Data **1**)  Supplementary Data 1

Genes (40): B3GAT2, P2RY6, SLC35B4, AASS, PLEKHN1, B3GALT6, ZNF286A, SUSD4, WFDC1, MED22, FHIT, GPN2, INVS, GPR85, RGS5, NEMP2, NOLC1, FBXL7, RNFT2, TLE4, TMPRSS6, CADPS2, KLC4, NEUROD2, ZNF532, TEX15, COG1, CADM2, RBFOX3, PF4V1, COXFA4L2, PTP4A3, L3MBTL4, ZNF608, ZNF28, RTL8B, EXO5, PPM1H, PIGA, ANKRD16
Column: 41392_2023_1511_MOESM2_ESM.xlsx-E6b_Regulatory_unit_top_genes-Unnamed_1394
Caption: to various clusters using well-established sets of marker genes (Fig. 3c and Supplementary Data **1**)  Supplementary Data 1

Genes (42): SLC26A8, FST, PHACTR1, ODC1, ZNF717, ZNF311, XPO5, ASB13, FANCE, VPS11, ZKSCAN5, MFAP2, DMC1, KCNK3, POMZP3, TLK2, TLL1, LAMA3, ZNF486, UBN1, PSMD9, SCML1, EYA3, TXLNG, PIGX, SKIDA1, CAMP, ABLIM2, THAP10, ABCD2, RBMXL1, MAB21L4, CYB5D2, ANKRD53, PLCB3, SRM, BCDIN3D, POLA1, NUDCD1, GDAP1, REXO4, VSTM4
Column: 41392_2023_1511_MOESM2_ESM.xlsx-E6b_Regulatory_unit_top_genes-Unnamed_1395
Caption: to various clusters using well-established sets of marker genes (Fig. 3c and Supplementary Data **1**)  Supplementary Data 1

Genes (42): EIF2AK4, NR5A2, ZNF184, ZNF189, UNC5CL, CUX1, LONRF2, CHADL, CPLX1, HMGCS2, SPRR1A, CRYAB, MBD5, PLCB4, RIMS1, EPHA4, OGN, CA5B, MYH10, ZHX3, COPZ2, FILIP1L, FBXO41, ERC1, ZNF564, LMBRD2, CORO6, CLCA2, EHHADH, CHD9, TNFRSF17, ITGA8, ANK3, FKBP14, CD27, ZNF445, CRCP, GPATCH2, DMC1, RBPJ, PCDH9, AEN
Column: 41392_2023_1511_MOESM2_ESM.xlsx-E6b_Regulatory_unit_top_genes-Unnamed_1396
Caption: to various clusters using well-established sets of marker genes (Fig. 3c and Supplementary Data **1**)  Supplementary Data 1

Genes (47): PDLIM7, HCFC2, RAB23, PYGM, GEM, PPP1R14A, CPE, SIGLEC9, TLR4, TRPV4, ILK, CRYAB, PDZRN3, TPM2, MED18, ARHGAP6, FGFR1, MRC2, KIAA1586, MAP3K7CL, CRIM1, CCN5, SELENOM, MYH10, TCEAL4, FILIP1L, XG, TAGLN, SSC5D, C1orf216, TCEAL1, HIP1, ADARB1, ANGPT1, OGN, PPP1R17, FIBIN, GNPDA2, PRTFDC1, PDLIM3, SOX3, N4BP2L1, C3orf70, HTRA4, MSL2, TMCO2, ADCY3
Column: 41392_2023_1511_MOESM2_ESM.xlsx-E6b_Regulatory_unit_top_genes-Unnamed_1397
Caption: to various clusters using well-established sets of marker genes (Fig. 3c and Supplementary Data **1**)  Supplementary Data 1

Genes (50): MTSS1, ADH7, CAPNS2, RIPK4, MIB2, CREBZF, SYTL1, CD9, EEIG2, FAT2, CLIC5, CBR1, PKP1, UQCRC1, S100A2, PERP, RAB44, KCTD1, C21orf91, PGAP1, CABYR, FBXO30, DSP, RHOD, NFE2L2, MID1, SERPINB5, PIR, TSC22D1, TEFM, TROAP, FAF1, IRF6, ITGA2, TXN, TACSTD2, PHEX, SCNN1B, BAG3, ATP5F1B, DSC3, NDFIP2, LAD1, GALNT13, TXNRD1, UBE2S, AHNAK2, ATP2B4, METAP1, ST6GALNAC2
Column: 41392_2023_1511_MOESM2_ESM.xlsx-E6b_Regulatory_unit_top_genes-Unnamed_1398
Caption: to various clusters using well-established sets of marker genes (Fig. 3c and Supplementary Data **1**)  Supplementary Data 1

Genes (43): POU4F1, PRKCB, KCNJ3, OXGR1, LURAP1L, ACE2, KSR1, PF4V1, SNX33, WASF3, MT1H, MT1G, ZNF479, HSD11B2, TF, SIRAL1, CBS, BIRC3, BCDIN3D, FRMD4A, RARRES1, TSPAN33, ADHFE1, SCRIB, ZNF783, SLC13A2, CMYA5, PHOSPHO2, N4BP3, PPP1R1A, DMRT2, LMO3, DDIT4, ID4, IDO1, PPP1R16B, PRPF39, PRSS1, GJB1, MT1F, PGGT1B, STAC2, TMEM45A
Column: 41392_2023_1511_MOESM2_ESM.xlsx-E6b_Regulatory_unit_top_genes-Unnamed_1399
Caption: to various clusters using well-established sets of marker genes (Fig. 3c and Supplementary Data **1**)  Supplementary Data 1

Genes (42): PDCD2L, CSF1R, SNED1, CD207, MCC, SERPINB9, KLHL27, ERCC6L2, ABCC2, GNG5B, LGALS2, LSP1, NTAN1, PGAM2, CARD9, TMEM17, MAP3K21, CD1E, TTC23L, PIGZ, FASTKD2, TEX46, PPP1R1A, LY6G6C, ZXDB, TFEB, TIFAB, ADH1A, YWHAH, BGN, CALML4, ANXA4, CD1D, ZBTB9, MS4A1, HLX, GPR37L1, NUP210, NEB, TLR10, GNB1L, CCDC77
Column: 41392_2023_1511_MOESM2_ESM.xlsx-E6b_Regulatory_unit_top_genes-Unnamed_1400
Caption: to various clusters using well-established sets of marker genes (Fig. 3c and Supplementary Data **1**)  Supplementary Data 1

Genes (40): TSGA10, PHF21A, APOLD1, GPN2, SLC35A5, URB2, HTR1D, MBTPS1, ZNF25, NUBPL, BMI1, CEP128, DCAF1, DDX31, POLR3B, COL4A2, ADAMTSL3, CFAP97, PIGA, GPR37, DET1, GXYLT2, WWC2, AADAC, PLCE1, RND2, HNRNPA1L2, LCN12, VWA8, PPP5C, PRMT3, LIN9, L3MBTL3, C11orf71, RBL2, ZNF552, GOLGB1, GBF1, NUP35, TSLIG3B
Column: 41392_2023_1511_MOESM2_ESM.xlsx-E6b_Regulatory_unit_top_genes-Unnamed_1401
Caption: to various clusters using well-established sets of marker genes (Fig. 3c and Supplementary Data **1**)  Supplementary Data 1

Genes (42): ZNF808, PPP1R13B, EXOSC2, KREMEN1, USP31, SLC25A43, PDCD11, STC1, SLC12A8, RILPL1, ZFP62, FOXH1, POU3F1, ZNF529, MSTO1, ASCC3, POLA1, ATAD5, AGAP2, KITLG, TBC1D10B, TTI1, CDC45, PPIL1, TYRO3, ENOX2, LAMC2, TP53, CXCL10, SOCS4, FBXO42, DIAPH3, E2F1, KIAA0753, TONSL, SIN3B, GINS3, FERRY3, ZNF676, CTNNB1, DSN1, ZNF625
Column: 41392_2023_1511_MOESM2_ESM.xlsx-E6b_Regulatory_unit_top_genes-Unnamed_1402
Caption: to various clusters using well-established sets of marker genes (Fig. 3c and Supplementary Data **1**)  Supplementary Data 1

Genes (41): RANBP17, PLCB1, LRP6, NPHP3, PAPSS2, SAMD13, NXPE2, LHX6, KAZALD1, MIPOL1, TMEM210, PRDM1, RASD1, PDK3, DIRAS1, ATP2A3, MELTF, SLC39A14, CCDC3, FMOD, ENTPD8, PIP, PTPRD, SDHAF4, OXSM, PIK3R1, SLC2A9, CGREF1, DENND1A, CPEB2, ZNF423, LHFPL7, GPAM, ITPRID1, EGF, HOXB2, PTDSS2, GPHN, ZNF611, MUC5B, SPATS2
Column: 41392_2023_1511_MOESM2_ESM.xlsx-E6b_Regulatory_unit_top_genes-Unnamed_1403
Caption: to various clusters using well-established sets of marker genes (Fig. 3c and Supplementary Data **1**)  Supplementary Data 1

Genes (37): LDLR, NR4A1, FAAP100, KRT2, TEAD3, GPR157, CATSPERB, SDC1, CYP4V2, CELF5, ZCCHC24, AQP3, NSUN3, BCL3, BCHE, EPOP, DOK4, EVPL, CENPL, TAC3, UBAP1, KDM4B, FBLIM1, ZMYND19, H1-10, ID4, CBX4, TBCD, RLF, GPR35, ZNF420, SH3RF2, CLEC16A, PCOLCE, MROH1, ATG9A, ADAMTS9
Column: 41392_2023_1511_MOESM2_ESM.xlsx-E6b_Regulatory_unit_top_genes-Unnamed_1404
Caption: to various clusters using well-established sets of marker genes (Fig. 3c and Supplementary Data **1**)  Supplementary Data 1

Genes (41): LARS2, TAF1B, XPA, TEKT5, TBC1D19, CA14, PPIL1, DDX3Y, ATP8A1, CFAP91, MACF1, SHOC1, RNF180, MMP10, WDR44, RARS2, TONSL, NUP62CL, OPLAH, NCMAP, VAV3, MFSD6L, CIART, NTS, RORB, RGL1, ABAT, POFUT2, ALDH4A1, WDR43, SAYSD1, ZNF557, SLFN13, MSLN, GALNT18, CATSPERE, EFCAB7, HPGDS, SFRP4, LRRC43, CLDN22
Column: 41392_2023_1511_MOESM2_ESM.xlsx-E6b_Regulatory_unit_top_genes-Unnamed_1405
Caption: to various clusters using well-established sets of marker genes (Fig. 3c and Supplementary Data **1**)  Supplementary Data 1

Genes (44): FBXL19, POFUT1, TTLL7, C2orf72, MAST3, ARHGAP17, METTL15, LHFPL2, POLN, ARHGEF37, SPRR2A, ELP1, ATL3, GPR37L1, CARS2, GP9, ARHGAP27, DGKQ, ABL2, AQP9, ARL8B, NMB, TFRC, MAST2, SPRR2D, DIP2C, WDR37, NRP1, ETS1, EPHB2, DESI1, PIP5K1C, DCTN4, ZP3, TRIM25, MAPK14, ZNF789, EPHX3, TRIO, COLGALT1, DEFB124, ABHD17C, LRFN4, AOC3
Column: 41392_2023_1511_MOESM2_ESM.xlsx-E6b_Regulatory_unit_top_genes-Unnamed_1406
Caption: to various clusters using well-established sets of marker genes (Fig. 3c and Supplementary Data **1**)  Supplementary Data 1

Genes (38): FIZ1, SLC15A4, PYGM, PIAS4, CPSF1, ZNF468, FAIM2, ZNF473, FADS2, CASP12, GSTM5, TNIP3, NT5C3B, GATA3, PCDH7, NPIPA1, DDX10, CD5, SLC6A4, POU2F2, SLC16A4, EML1, NOTUM, PIK3R1, YTHDF1, ASB13, MINDY4, SULF1, PAPPA, HSD11B1L, ARL14EPL, ZNF717, GATB, COL14A1, ZNF709, TRPV4, BTBD7, CSTF1
Column: 41392_2023_1511_MOESM2_ESM.xlsx-E6b_Regulatory_unit_top_genes-Unnamed_1407
Caption: to various clusters using well-established sets of marker genes (Fig. 3c and Supplementary Data **1**)  Supplementary Data 1

Genes (40): FMN2, GKAP1, SYNE2, PLEKHS1, SLC35E4, IL7, HHAT, CCDC33, IGF2BP2, AXDND1, NT5DC1, SLC34A2, SRGAP3, PDE4D, CASP9, QNG1, WBP1L, GNB5, TBC1D8, KANK3, BCL7A, ODF2L, PLEKHA5, SDR42E2, LMO3, ZNF33B, GCC2, CYP39A1, PAX1, ZSCAN30, THNSL2, ZNF658, RBMS3, NKIRAS1, CXXC4, MMRN1, GLRA3, GLIS3, MARCKS, ZNF347
Column: 41392_2023_1511_MOESM2_ESM.xlsx-E6b_Regulatory_unit_top_genes-Unnamed_1408
Caption: to various clusters using well-established sets of marker genes (Fig. 3c and Supplementary Data **1**)  Supplementary Data 1

Genes (42): KLRD1, FAT4, RTTN, STMN3, NSMCE3, ATP10D, BCL11A, DCHS1, SCML4, GJA1, POLDIP3, TNIP3, SPOCD1, KLHL26, MORC2, RCCD1, SSPN, CD160, G0S2, CDC34, TCFL5, GAB3, CCM2L, PPIL4, HDIP1, EXOC3L1, HECW2, TLR6, RSAD1, CYSLTR1, THAP2, PPFIBP1, SPATA24, CXCL12, TIGD1, SPOCK1, ZNF510, KLRC2, SDHAF1, SETD9, ZNF621, COL15A1
Column: 41392_2023_1511_MOESM2_ESM.xlsx-E6b_Regulatory_unit_top_genes-Unnamed_1409
Caption: to various clusters using well-established sets of marker genes (Fig. 3c and Supplementary Data **1**)  Supplementary Data 1

Genes (48): ZNF672, PRKDC, RMI2, ELP5, TYMS, ASH2L, MPHOSPH8, GAS1, CCNE1, B4GALT6, NAT14, CDC6, PMM2, CDK11B, CLSPN, ANKRD50, LOXL1, CHCHD6, POLR1G, SYT13, TACC3, PIK3R4, DNAJC9, RAD51AP1, FAM184B, RFC3, RAB32, WDR76, PARP1, WDR62, CEP63, TMEM213, GINS2, SPC25, MCMBP, INCENP, LMF2, GOLGA8B, TINAGL1, SIRAL1, RAD51, ZNF830, SOBP, CLEC1A, TOR3A, DUT, MCM2, CPTP
Column: 41392_2023_1511_MOESM2_ESM.xlsx-E6b_Regulatory_unit_top_genes-Unnamed_1410
Caption: to various clusters using well-established sets of marker genes (Fig. 3c and Supplementary Data **1**)  Supplementary Data 1

Genes (29): VAX1, HMGN4, CD160, BCL11B, RNF183, OLIG2, MT1M, PPP1R11, ZNF436, LHX6, MDGA1, OR51B6, LYG2, ALPK2, ELAVL3, ELAC1, ZNF224, NADK2, LRRC75A, PCGF1, ZNF250, EFR3B, SALL2, KDM8, SLC25A35, MMP2, LILRA5, IFNG, STX17
Column: 41392_2023_1511_MOESM2_ESM.xlsx-E6b_Regulatory_unit_top_genes-Unnamed_1411
Caption: to various clusters using well-established sets of marker genes (Fig. 3c and Supplementary Data **1**)  Supplementary Data 1

Genes (37): TAF1B, CAPN9, TONSL, ENAM, KLHDC7A, CCN2, XPA, CDK5RAP3, SERPINB4, ARMH3, CCDC18, SAYSD1, S100A13, DERL3, NTS, MFSD6L, PPIL1, RORB, ST3GAL3, ALDH4A1, MSLN, EIPR1, MMP10, POU5F2, NPAT, PIMREG, ATP8A1, ZDHHC16, TFB1M, CIART, SRPX2, LRRK1, MAGED2, MT1A, GALNT18, TIMP1, RAPGEF6
Column: 41392_2023_1511_MOESM2_ESM.xlsx-E6b_Regulatory_unit_top_genes-Unnamed_1412
Caption: to various clusters using well-established sets of marker genes (Fig. 3c and Supplementary Data **1**)  Supplementary Data 1

Genes (46): ABHD15, KANSL3, IWS1, RBM19, CDH13, SLC2A9, ACTL10, NME1-NME2, ZNF431, SAMD13, OTOA, FAM135B, LGALS7, C7, ZNF234, TNC, PARD3B, CLIP2, ABHD17B, IGFBP6, MLH1, HOXC8, PARM1, TMEM114, SCARB1, DDIT4L, KHDC1L, HLA-G, GPR85, ZNF211, LYSMD3, ARL17A, COL17A1, B3GLCT, LIN7B, NTF4, CPA4, DYNAP, MTMR2, FCHSD1, FZD6, GPX7, DTNA, DHX37, CDK11A, LYPD6
Column: 41392_2023_1511_MOESM2_ESM.xlsx-E6b_Regulatory_unit_top_genes-Unnamed_1413
Caption: to various clusters using well-established sets of marker genes (Fig. 3c and Supplementary Data **1**)  Supplementary Data 1

Genes (31): PEAR1, PF4V1, ZMAT5, SENP8, FKBP7, INPP4A, HLF, ING5, INSR, LHCGR, MT1F, DIPK2A, ARMH4, KLHL32, ECSIT, TMCO6, LRRC2, SLC16A11, ICAM4, NCDN, ZCWPW2, PEG3, MLXIPL, SALL1, CCDC106, GPR82, ABCB1, RORB, MYBPC3, FAM76A, FN1
Column: 41392_2023_1511_MOESM2_ESM.xlsx-E6b_Regulatory_unit_top_genes-Unnamed_1414
Caption: to various clusters using well-established sets of marker genes (Fig. 3c and Supplementary Data **1**)  Supplementary Data 1

Genes (44): ARHGAP45, CD99L2, APOBR, FLNA, ITGB5, LCP1, SYK, PNPLA6, RAPGEF1, HEATR5B, KCNA3, STEEP1, CRABP2, ARHGEF10L, AGRP, GTPBP10, ZNF200, EHBP1L1, RIN3, SIDT2, RASSF4, MT1G, BTN2A2, FRMD4A, LILRB3, BHLHE41, BTK, COLGALT1, MIS18BP1, MYO9B, BICD2, ANKRD44, TNIK, PECR, CEBPA, LRP1, SGTB, TEX2, ARAP1, SP140, CARS2, CTSD, SIGLEC9, IRF5
Column: 41392_2023_1511_MOESM2_ESM.xlsx-E6b_Regulatory_unit_top_genes-Unnamed_1415
Caption: to various clusters using well-established sets of marker genes (Fig. 3c and Supplementary Data **1**)  Supplementary Data 1

Genes (44): TNC, VSNL1, LEMD1, ELF5, MUTYH, BBS7, POSTN, NPPC, DSC3, KLHL5, RFC5, PROSER3, PLCH2, TENM2, TERT, FSCN1, CAMKMT, FGF20, SHMT1, SRM, COQ3, BCAT2, WDR89, SMC6, KALRN, FBXO4, CDC42EP2, ST6GAL2, UBA2, CHRNA5, LYPD1, GLS2, KREMEN1, WDR18, COL17A1, PGBD2, ISLR, RAD51D, SPATC1L, KCNQ3, LOXL1, MRC2, CENPQ, ETFBKMT
Column: 41392_2023_1511_MOESM2_ESM.xlsx-E6b_Regulatory_unit_top_genes-Unnamed_1416
Caption: to various clusters using well-established sets of marker genes (Fig. 3c and Supplementary Data **1**)  Supplementary Data 1

Genes (42): SORBS3, COX4I2, RAD51B, MT1M, ARHGAP20, ORAI1, ERMAP, TWSG1, ZNF425, ZNF549, SFXN1, MT1G, ZNF821, ZNF585B, MFSD6L, MMP25, DLAT, SETD9, SPNS3, PPP1R1A, ZNF804A, PRELID2, WNK2, TIMP1, ACSM3, HES4, SNAP47, H4C3, SLC4A4, NHLH1, TRIM68, CHP2, NUP98, AIRIM, TENT5C, RGS5, MYOC, WFDC1, ZNF135, NHERF2, B3GAT1, ZNF567
Column: 41392_2023_1511_MOESM2_ESM.xlsx-E6b_Regulatory_unit_top_genes-Unnamed_1417
Caption: to various clusters using well-established sets of marker genes (Fig. 3c and Supplementary Data **1**)  Supplementary Data 1

Genes (35): NEFH, STAG1, COL4A6, ZNF366, GNGT2, PSTPIP2, CNTROB, LIN28A, NBPF20, FAHD2B, AIRIM, PDE6D, ZCCHC3, ITPRIP, SOD2, MARCKS, KLHDC10, INPP5D, FFAR4, SLC16A13, RDH12, VAX1, ARHGAP9, KIFC3, CTRB2, FRRS1, MIIP, FPR3, KATNA1, CHCHD7, ESYT1, LYSMD2, TMEM138, PTPN22, IFNGR2
Column: 41392_2023_1511_MOESM2_ESM.xlsx-E6b_Regulatory_unit_top_genes-Unnamed_1418
Caption: to various clusters using well-established sets of marker genes (Fig. 3c and Supplementary Data **1**)  Supplementary Data 1

Genes (34): PNPLA3, SLC14A1, FZD1, SP5, BEND3, CDC14A, ZDHHC1, THAP7, PACRGL, ANKRD27, DDX23, NOD2, MUC12, RWDD2B, JAM3, TMEM100, CNIH2, TMSB15B, ZNF653, STYK1, ZNF318, XKR8, NAXD, ERAS, TMEM268, TAB1, CA8, UCK2, TRIM74, HP, ZNG1A, BMP4, SIRAL2, TIMP1
Column: 41392_2023_1511_MOESM2_ESM.xlsx-E6b_Regulatory_unit_top_genes-Unnamed_1419
Caption: to various clusters using well-established sets of marker genes (Fig. 3c and Supplementary Data **1**)  Supplementary Data 1

Genes (43): ACKR3, NR5A2, SLC30A1, ASB1, CXCL9, PLCH2, PINX1, ITGA10, COL5A2, KLHL3, TBC1D20, KCNAB1, GPR135, PCDH20, FBXW8, GORAB, BLOC1S5, SUPT3H, CAPN13, AMBRA1, SPARC, PER1, MED13L, PGGT1B, ZDHHC8, TMEM144, NEK8, CTBP1, TBL3, ZNF33A, PER3, S1PR3, LMNTD2, GRP, SERPINB7, SNRPN, DHX37, CCDC102B, TMEM64, C16orf86, SLC2A6, LRCH3, ELP2
Column: 41392_2023_1511_MOESM2_ESM.xlsx-E6b_Regulatory_unit_top_genes-Unnamed_1420
Caption: to various clusters using well-established sets of marker genes (Fig. 3c and Supplementary Data **1**)  Supplementary Data 1

Genes (46): SIK3, ZSCAN32, MAVS, PLAG1, LIG4, CCNT1, TAB2, ABCD1, ASXL2, GPATCH1, SLC25A42, RFX7, TRIM31, VHL, CCDC68, DIP2C, DNMBP, PRKAA2, ZMYM1, ADAMTSL5, H2AC20, RHBDD1, ATG14, GLIPR1, CCDC85C, BTBD8, WWC1, BMP1, DGKG, TSPYL2, IFIT5, ARL5B, SMCHD1, PCYOX1, ZNF800, ZNF267, PPP1R13B, MYO3A, CPOX, WTIP, TANC1, MTMR3, CENPL, PDE7B, MORC3, MTRF1
Column: 41392_2023_1511_MOESM2_ESM.xlsx-E6b_Regulatory_unit_top_genes-Unnamed_1421
Caption: to various clusters using well-established sets of marker genes (Fig. 3c and Supplementary Data **1**)  Supplementary Data 1

Genes (37): NAALADL1, EIF4ENIF1, GBP4, RNF19B, LEMD3, FBLN5, ST8SIA4, S100A3, LTB, FAM181A, KLHL26, ZFC3H1, TCF24, GSDMC, LAMA3, PIEZO2, SIGLEC10, SULT1E1, GCLM, IBA57, SLIT3, COL16A1, VLDLR, PAXBP1, TEK, CD200R1L, ZNF627, C1GALT1, SPATA32, CPSF2, MAMDC2, GUF1, ZMYM6, NECAP2, LARS1, KCNMB2, TLE4
Column: 41392_2023_1511_MOESM2_ESM.xlsx-E6b_Regulatory_unit_top_genes-Unnamed_1422
Caption: to various clusters using well-established sets of marker genes (Fig. 3c and Supplementary Data **1**)  Supplementary Data 1

Genes (44): ADAMTS1, OCRL, ENGASE, SEC22C, BAIAP3, IFIH1, ASNS, ADGRL2, PRDM2, MAB21L4, HNRNPH1, MPDZ, GLTP, CTNNB1, KLK10, HPR, LSG1, LTO1, C1orf56, RANBP3, SLC6A9, MYO1B, KLHL32, ATP8A1, TGM1, INTS14, AOC3, RGS7BP, FAM76A, APOBEC3C, NUDCD3, SLC25A22, GBP5, WDR91, EFNA3, PDZD4, ZFTA, ZNF257, SEC22A, SLC19A3, POPDC2, EPPK1, TMEM45A, KMT5A
Column: 41392_2023_1511_MOESM2_ESM.xlsx-E6b_Regulatory_unit_top_genes-Unnamed_1423
Caption: to various clusters using well-established sets of marker genes (Fig. 3c and Supplementary Data **1**)  Supplementary Data 1

Genes (40): IL17RA, PARP9, AKR7A3, MGA, KLHDC1, RAB5A, BCAT1, PCDH9, DCK, TAMM41, LDB1, PRUNE1, CA5B, FKBP1C, SBK1, SLC67A2, SP1, AMMECR1L, CCDC71L, ZNF865, ZSCAN25, ZNF510, DLG2, ART3, ZNF222, RAB26, CLASP1, IKBKG, ZBED8L, MMP15, ABCB8, SCYL3, NXPE3, CPA4, PHAF1, CRELD1, ATP13A4, IL4R, FBXL19, NPAP1
Column: 41392_2023_1511_MOESM2_ESM.xlsx-E6b_Regulatory_unit_top_genes-Unnamed_1424
Caption: to various clusters using well-established sets of marker genes (Fig. 3c and Supplementary Data **1**)  Supplementary Data 1

Genes (32): LTC4S, STARD9, ZBTB11, TRPV3, LRRC25, EIF4E3, CD99L2, TERF1, PMEPA1, ENPP2, DNASE1L3, MT1G, NPHP3, PLEK, ARG2, TMEM213, TSPAN16, RNF32, HPS3, CD27, LAG3, CFAP54, NAP1L5, RECQL4, DUSP6, KLHL41, APOBEC4, MAP2K5, PPIP5K1, MLH1, CXCL5, CD38
Column: 41392_2023_1511_MOESM2_ESM.xlsx-E6b_Regulatory_unit_top_genes-Unnamed_1425
Caption: to various clusters using well-established sets of marker genes (Fig. 3c and Supplementary Data **1**)  Supplementary Data 1

Genes (44): HR, DSC3, TMEM79, ANKRD22, ADPRHL1, ADGRG2, INHBA, ITGA6, QSER1, KLK13, GPATCH1, C15orf61, ITGA2, FGFBP1, LYPD3, ACCS, ZNF444, ANO1, HELLS, RNF43, FGFR3, CCN5, BEND7, IL4R, GGACT, PLCD3, HMGB3, ZNF789, RASSF8, LINS1, MDFI, CDH12, SLC25A51, GJB2, FNDC3A, EREG, CACNG8, TAF9B, GMNC, ELP3, MUTYH, COXFA4L2, ZSCAN22, CLDN1
Column: 41392_2023_1511_MOESM2_ESM.xlsx-E6b_Regulatory_unit_top_genes-Unnamed_1426
Caption: to various clusters using well-established sets of marker genes (Fig. 3c and Supplementary Data **1**)  Supplementary Data 1

Genes (39): SULF1, MBD5, ENTPD2, ZFYVE28, CCDC142, ZNF784, ZNF345, MUTYH, ARHGAP42, SELENOO, SCNN1B, CCDC77, EPHB4, FHDC1, L2HGDH, CLCC1, ELAVL4, NFASC, ZNF552, SLC7A4, MON2, SENP1, AHNAK2, HSPA12A, ZNF383, SYNM, NDST2, ZFTA, CDC25B, TVP23C, RASGRP1, PDS5B, ZNF451, EHBP1, HOMER3, ZNF594, MRM2, MXD3, TRAIP
Column: 41392_2023_1511_MOESM2_ESM.xlsx-E6b_Regulatory_unit_top_genes-Unnamed_1427
Caption: to various clusters using well-established sets of marker genes (Fig. 3c and Supplementary Data **1**)  Supplementary Data 1

Genes (46): CALCA, UCHL1, ADCYAP1, FOXA2, PHGR1, PLD4, SPOCK1, BEX1, CASQ2, NKX3-1, CPE, GRP, CYBA, HOXB5, TERF2IP, ZNF107, PRAG1, FPR2, CSF2RA, TMEM176B, SCGN, CGREF1, SNORC, CHGB, MYL9, MAOB, ENOX1, TMEM185B, SRARP, DNAJC12, SCN3A, QPCT, RAB3B, NAXE, SNAP25, ENPP6, L3MBTL3, CDH11, ASCL1, VWA5B2, ST7L, FNBP1L, TMEM176A, SCG3, FAM110B, MLST8
Column: 41392_2023_1511_MOESM2_ESM.xlsx-E6b_Regulatory_unit_top_genes-Unnamed_1428
Caption: to various clusters using well-established sets of marker genes (Fig. 3c and Supplementary Data **1**)  Supplementary Data 1

Genes (41): NOXA1, SV2C, USP6, POLR1E, CRIPTO, TXNDC15, FLT3LG, LRRC42, TYK2, FAM241B, CRTC1, SIK3, TRAPPC9, EPHX2, PELI3, KDM4D, ADK, LPCAT3, ACCS, MED27, UGT8, ZRSR2, NRIP3, SLC24A4, SLC2A9, TGFB2, PDE1C, SATB2, LIX1L, RTL8B, TMC8, LANCL3, RANBP3L, CCL26, RAPGEF4, RNF138, BICD2, POLR2D, CEL, PIP, RCC1L
Column: 41392_2023_1511_MOESM2_ESM.xlsx-E6b_Regulatory_unit_top_genes-Unnamed_1429
Caption: to various clusters using well-established sets of marker genes (Fig. 3c and Supplementary Data **1**)  Supplementary Data 1

Genes (37): C11orf52, CYP39A1, ACKR4, INO80, RUFY2, GRIN3B, AGFG2, CNIH3, MTTP, CD320, CCDC3, PHKA1, TRDMT1, FKRP, FCGBP, SLC44A5, USP6NL, NOTCH4, LRRC49, C2orf76, NCR3LG1, TRIM32, BEND4, CH25H, SCN4B, ZEB1, EFCAB12, CLPB, PROCA1, NELL2, ACE, TM4SF1, PABIR1, TTC23L, ODF1, SFRP2, GLE1
Column: 41392_2023_1511_MOESM2_ESM.xlsx-E6b_Regulatory_unit_top_genes-Unnamed_1430
Caption: to various clusters using well-established sets of marker genes (Fig. 3c and Supplementary Data **1**)  Supplementary Data 1

Genes (45): ATAD3A, HRC, MFGE8, TIMELESS, CDC25C, ISLR, EHD2, GAS2L1, JUN, HSPB2, MCAM, RERGL, WFDC1, CASQ2, UBA2, NCLN, COX4I2, RPF2, VARS1, LBH, N4BP2L1, GUCY1A1, CALHM6, CAVIN3, MCM6, LYPD1, C1QTNF1, RFC5, TERT, SF3A2, NEMP1, MESP2, NCBP3, CENPQ, GAL3ST4, PGF, CCM2, RGS5, PTP4A3, RPUSD1, COXFA4L2, TIMM50, PPARG, ZFYVE1, TINAGL1
Column: 41392_2023_1511_MOESM2_ESM.xlsx-E6b_Regulatory_unit_top_genes-Unnamed_1431
Caption: to various clusters using well-established sets of marker genes (Fig. 3c and Supplementary Data **1**)  Supplementary Data 1

Genes (37): ACAD10, RPRML, ZNF611, ZNF681, SERPINB7, ZNF407, MRAP2, SARS2, COG2, TAF5L, SYCE2, SLC51A, ARHGAP31, HSPA12A, NELFB, AGBL4, CEP68, TRMT9B, SPMIP8, FSCN1, KCNN3, PARD6G, SAMD12, WDR77, MIB1, DTNBP1, TDRP, TMEM119, EARS2, CHCHD10, DBN1, MS4A14, KLLN, SHMT2, CAGE1, MCC, RTL5
Column: 41392_2023_1511_MOESM2_ESM.xlsx-E6b_Regulatory_unit_top_genes-Unnamed_1432
Caption: to various clusters using well-established sets of marker genes (Fig. 3c and Supplementary Data **1**)  Supplementary Data 1

Genes (35): LYSMD1, NUDT12, NANOG, ZNF582, ANKFN1, MYL5, HLA-G, SYCE3, CCDC9, COMMD7, TMEM176B, NOS1AP, AGBL5, SMPDL3A, MTERF1, PGLYRP2, RHBDL1, PSD2, RFTN1, VMAC, FAM234A, CAPN9, LRRC8E, PLD6, INTS6L, C1QTNF3, CPTP, HMGCS2, RTN4RL2, ASB9, RNF111, EXOC2, USF1, KRABD3, SEC61A2
Column: 41392_2023_1511_MOESM2_ESM.xlsx-E6b_Regulatory_unit_top_genes-Unnamed_1433
Caption: to various clusters using well-established sets of marker genes (Fig. 3c and Supplementary Data **1**)  Supplementary Data 1

Genes (49): CNTNAP2, R3HCC1, ACADS, ARL6IP4, PEX7, LGI4, DTD1, NABP2, OGFOD3, FRA10AC1, WDR45, RGS5, STUB1, PRMT5, RER1, PNPLA4, FKBP8, CCNA1, CDC20, G6PC3, FST, FIS1, PHF5A, SLC39A3, ALKBH3, DRAP1, COL17A1, TCTA, PSMG4, NDUFAF2, TADA3, METTL26, NDUFB7, EEF1AKMT1, EIF2B4, LAMB3, ANKRD53, MIF4GD, SNF8, DNAJC25, MSRB2, LAMC2, KIAA0753, TIMP1, CDR2, COXFA4L2, MPG, DHRSX, ZNF471
Column: 41392_2023_1511_MOESM2_ESM.xlsx-E6b_Regulatory_unit_top_genes-Unnamed_1434
Caption: to various clusters using well-established sets of marker genes (Fig. 3c and Supplementary Data **1**)  Supplementary Data 1

Genes (32): RBMS2, ATAD2B, GRIK5, PFN4, MS4A3, KIFC2, RYR1, FBXW7, ZNF641, IL11RA, ENC1, RIMS3, ZNF251, ZNF862, S100A12, RAB33B, TM9SF1, INSR, RTTN, KDM3B, SCNN1G, ZFP37, PET117, MED23, MED20, ERCC6, TBC1D9, ZNF585A, RPTOR, CISH, TPSAB1, ZNF562
Column: 41392_2023_1511_MOESM2_ESM.xlsx-E6b_Regulatory_unit_top_genes-Unnamed_1435
Caption: to various clusters using well-established sets of marker genes (Fig. 3c and Supplementary Data **1**)  Supplementary Data 1

Genes (38): CELF4, CENPE, ZNF737, BRCA2, SLC35G1, CEP72, FSD1, POLQ, RIMS1, CYP39A1, H1-4, PGLYRP4, GSTCD, FOXRED1, PDE4D, MTERF2, PRRG3, GDAP1, DYSF, LRRC75A, NEIL3, ZMYM1, ZNF549, ZNF525, AAK1, RNPC3, SMAD5, TEKT3, FANCD2, DIPK1A, SHOC1, NR1D2, ZNF569, PRR11, TEK, NXT2, ASPM, CLCA2
Column: 41392_2023_1511_MOESM2_ESM.xlsx-E6b_Regulatory_unit_top_genes-Unnamed_1436
Caption: to various clusters using well-established sets of marker genes (Fig. 3c and Supplementary Data **1**)  Supplementary Data 1

Genes (37): COPZ2, ZNF16, CBX1, MORC2, YJEFN3, RAB11FIP3, FBXL6, TMPRSS5, ACAD10, PTCH2, TSHZ3, ELP1, BAZ1B, TBC1D10B, ACE2, PPP2R3A, ZNF559, CNTN3, TNFAIP2, B3GAT1, RUSF1, MCF2L, RBM15, HAUS5, IL26, SPACA3, FANCA, FAAP24, JSRP1, ZNF337, ZNF281, E2F5, ITM2C, FOXG1, ZNF275, MT1H, ASB6
Column: 41392_2023_1511_MOESM2_ESM.xlsx-E6b_Regulatory_unit_top_genes-Unnamed_1437
Caption: to various clusters using well-established sets of marker genes (Fig. 3c and Supplementary Data **1**)  Supplementary Data 1

Genes (43): ZNF101, ABCA6, KCND3, JAG2, ADCYAP1, APOD, AMT, USP21, NCAM1, OVCH1, RIMKLA, RNF123, NPPA, WNT3, INSM1, NAXD, LRTM1, APOBEC3D, BTBD8, SLAIN1, CBFA2T3, PRRC2B, BIRC2, PAK3, FAAP24, SLC14A1, ADCY3, NAA25, WNT11, PABIR3, SLC29A4, ILDR1, RTN2, JAKMIP1, FAM43A, NOL3, PRIM2, SEC14L5, FGFBP2, CADPS, HENMT1, CBFA2T2, C17orf100
Column: 41392_2023_1511_MOESM2_ESM.xlsx-E6b_Regulatory_unit_top_genes-Unnamed_1438
Caption: to various clusters using well-established sets of marker genes (Fig. 3c and Supplementary Data **1**)  Supplementary Data 1

Genes (38): HSPA12A, ADRB2, PSPH, CADPS, TPSAB1, IL17RB, RERGL, RXRG, DDX3Y, NRXN1, TEK, CNRIP1, HDC, SLC18A2, HPGDS, NPPC, SESN3, PCDH17, GJA4, HSPA12B, VWA5A, EXOC5, GPANK1, KRT1, FCF1, FBXO17, LGI4, ALKBH6, TDRD7, ENO2, GUCY1A1, SVOPL, CRYAB, GLB1L, NEK7, GPM6B, CCDC102A, LRRC32
Column: 41392_2023_1511_MOESM2_ESM.xlsx-E6b_Regulatory_unit_top_genes-Unnamed_1439
Caption: to various clusters using well-established sets of marker genes (Fig. 3c and Supplementary Data **1**)  Supplementary Data 1

Genes (44): ZNF45, SLC2A4RG, APBB1, TSTD3P, ADGRL2, VAMP4, SPTBN4, KAT2A, RHBDL1, PLEKHO1, GP1BA, SPIRE1, P2RX5, ERCC2, ZNF568, ZDHHC14, SHISA6, IGIP, SAP130, NPIPB5, N4BP2, SLC19A1, LSAMP, KCNAB1, FFAR4, DOCK7, PHKA2, ARMH3, TMEM260, VASH1, PCDH12, FAM117B, SLC6A20, KSR1, TIMM44, COQ6, RASAL2, SESN3, TSEN2, TBC1D32, SENP7, HEATR5B, ST3GAL2, MRC1
Column: 41392_2023_1511_MOESM2_ESM.xlsx-E6b_Regulatory_unit_top_genes-Unnamed_1440
Caption: to various clusters using well-established sets of marker genes (Fig. 3c and Supplementary Data **1**)  Supplementary Data 1

Genes (46): UBE2I, WRN, S100A2, UBE2S, DENR, SERPINB2, HOXB2, ZNF573, HDHD5, HMGA2, HVCN1, CNBP, CALML3, ZNF773, THOC3, RIOK1, TMSB4Y, KHK, LYAR, PABPC1, RGCC, H3-3B, RAB38, MYBL2, TBP, IGLL5, FERMT1, RAE1, SART3, ZWINT, ARPC2, DDX10, PGAM1, DEDD, C19orf25, EXOSC2, SDHD, TMEM186, EIF4EBP1, GSTM3, RNF175, UBE2N, NUTF2, CARM1, E2F2, REEP4
Column: 41392_2023_1511_MOESM2_ESM.xlsx-E6b_Regulatory_unit_top_genes-Unnamed_1441
Caption: to various clusters using well-established sets of marker genes (Fig. 3c and Supplementary Data **1**)  Supplementary Data 1

Paper: PMC10256976 (part 27 of 42)
